Paper: PMC8261504 (part 126 of 183)
Source: Rummagene, which extracts columns of genes from supplementary tables. Genes are given as human symbols even where the study used another organism, and not in the table's order.

Column: ADVS-8-2101458-s006.xlsx-S_Table_8_1_TCGA-Unnamed_129
Caption: Supporting Table 8.1  Click here for additional data file
Genes (895): AASDHPPT, ABCB4, ABCB7, ABCC4, ABCG1, ABHD17B, ABHD2, ABITRAM, ACAT1, ACP3, ACP6, ACTA2, ACTG1, ADAM19, ADGRG1, ADM, ADO, AGPAT2, AGT, AGTR1, AIMP2, AK4, AKAP10, ALDH18A1, ALOX12, ALOX5AP, AMIGO2, AMPD1, ANGEL1, ANGPT2, ANKH, ANO5, AP4M1, APEH, APOE, AQP3, ARAF, ARFIP2, ARG2, ARHGAP42, ARID1A, ARID3A, ARID5B, ARL4A, ARMC1, ARMCX3, ARNT2, ARVCF, ASF1A, ASRGL1, ASS1, ATAD2B, ATG101, ATP2A1, ATP2C2, ATP5PF, ATP5PO, ATP6V1A, ATP9B, AURKB, AVPR1B, B3GALNT1, BANF1, BBX, BCKDHB, BCL11A, BCL2L1, BCL2L13, BCL2L14, BICD1, BLMH, BLNK, BLOC1S5, BLTP2, BMAL2, BMX, BRD1, BRDT, BRK1, BRME1, BRMS1, BST2, BTF3, BTN3A3, BTRC, BUB1, BUB1B, CACNB3, CALCB, CALM1, CALML6, CAMK1, CAMK2D, CAMK2N1, CAPN1, CAPZA2, CARD11, CASP1, CAST, CAV1, CAV3, CAVIN1, CAVIN2, CBLB, CBX4, CCDC3, CCDC57, CCDC68, CCL18, CCL3, CCN4, CCNB1, CCNB2, CCND2, CCND3, CD164, CD38, CD40, CD9, CD93, CDCA3, CEBPD, CEMIP, CENPF, CEP170B, CEP295, CFAP410, CHMP2B, CHODL, CHPF, CIC, CIDEB, CISH, CITED2, CLDN4, CLEC2B, CLEC5A, CLIC1, CLIC3, CLK1, CLK4, CLOCK, CLTB, CLTC, CMTM5, CNN2, CNN3, CNOT3, CNR1, CNTN2, COA1, COG4, COL24A1, COL3A1, COL4A4, COL5A2, COLEC12, COQ3, CORO1C, COX11, COX15, COX5B, COX6A2, CRABP2, CRB3, CREB3, CREB5, CRK, CRYGD, CRYZL1, CS, CSE1L, CSF2RB, CSNK2A1, CSTA, CTH, CTSC, CTSH, CUL4A, CXCL12, CXCL13, CXCL14, CXCL2, CXCR4, CYP3A7, CYP4F8, DAB2, DACH1, DBT, DCN, DCX, DDAH1, DDR1, DDX11, DDX25, DEFB132, DET1, DHCR24, DHRS7, DHRS9, DKK2, DKK3, DNAJA1, DNAJB6, DNAJC15, DNAJC22, DPEP1, DPY19L2, DRC11, DSC1, DTL, DUSP14, DUSP5, DYNC2LI1, E2F3, EAPP, ECPAS, EEF1AKMT1, EEF1E1, EFEMP1, EFEMP2, EGLN1, EHD2, EIF4E, ELAPOR2, ELMOD3, ELOVL1, ELP2, EML1, ENAH, ENO1, ENPP2, ENTPD1, EPB41L2, EPC1, EPCAM, EPHA2, EPN2, EPS8L1, ERBB3, EREG, ERO1B, ESPL1, ETNK2, EXOSC2, EXOSC8, F11R, FADS1, FAM107B, FAM120A, FAM20A, FAM216A, FARSB, FASLG, FAT4, FBL, FBXL5, FBXO39, FCAR, FCHSD2, FDPS, FES, FGF20, FGF23, FGFR3, FHIT, FKBP1B, FLOT1, FLRT1, FLT1, FOLR1, FOXA1, FOXM1, FPR2, FRY, FST, FUCA1, FYCO1, FZD7, G3BP1, GABRB3, GABRE, GAS2L3, GATA3, GATA5, GATA6, GATM, GBA1, GCH1, GINS2, GLP1R, GLUD1, GM2A, GMDS, GMNN, GNS, GOLGA2, GP6, GPAM, GPAT4, GPC1, GPIHBP1, GPNMB, GPR137B, GPR149, GPSM2, GPX3, GREM1, GRIA3, GRIN2C, GRIN2D, GRINA, GRM3, GRN, GSDME, GSPT1, GSTK1, GSTT2, GTSE1, GZMK, H2AC8, H2AP, H2AX, H2AZ2, H2BC11, H2BC13, H2BC5, H4C13, H4C14, HAGHL, HCAR1, HCK, HECA, HELZ, HGS, HIC1, HIKESHI, HIP1R, HK1, HK2, HLA-DOB, HLA-DQB1, HLA-DRA, HLA-E, HMBS, HMGB2, HMGB3, HMGN4, HOMER2, HOOK1, HOXB9, HPCA, HPSE, HS3ST3B1, HS6ST1, HSBP1, HSP90B1, HSPBP1, HTR1F, HYAL3, ICE1, ID2, IFFO1, IFI27, IFI27L2, IFI30, IFIT2, IFNAR1, IFRD1, IFT25, IGSF1, IKBIP, IL17A, IL1B, IL2RB, IL7, INVS, ITGA3, ITGB5, ITGBL1, ITPA, ITPRID2, ITSN1, JADE3, JAKMIP2, JMJD8, JPT1, KBTBD4, KCNAB3, KCNK2, KCNMB4, KCNQ3, KDM3A, KGD4, KIAA1958, KIF14, KIF15, KIF18B, KIF1C, KIF22, KLF5, KLHL20, KLK10, KMT2A, KNL1, KNTC1, KRT85, KRTAP8-1, KYAT3, LAMA3, LAMB2, LANCL1, LCP1, LDB3, LDLRAP1, LGALS12, LGALS4, LHPP, LIF, LMNB1, LMX1B, LNPEP, LOXL2, LPCAT1, LPIN3, LPP, LRP1, LY6D, LY6E, MAD1L1, MAFB, MAN1A2, MAN2A2, MANSC1, MAP2K7, MAP3K8, MAP7D2, MAPK10, MAPK3, MAPK8, MAPK8IP2, MAPKAPK2, MCCC2, MCOLN3, MDFIC, ME3, MEGF10, MEIS2, MFAP5, MFSD2A, MGAT1, MGAT5, MIF, MINPP1, MIOS, MLF1, MLST8, MMUT, MPPED2, MRAS, MRC2, MRPL21, MSMB, MSX1, MT1A, MT1X, MT3, MTCL1, MTPN, MUC1, MUC3A, MVD, MXD1, MYCBP2, MYH10, MYLK3, MZF1, N4BP1, NABP1, NASP, NCAM2, NCAPD2, NCAPG, NCKIPSD, NCOR2, NDRG1, NDUFA11, NDUFC2, NDUFS1, NDUFS2, NECAB1, NECTIN3, NEDD4L, NEFH, NELL1, NFE2L1, NFKBIA, NFYA, NIBAN2, NID1, NID2, NIT2, NMI, NOD1, NOL11, NOL9, NOVA1, NR1H3, NR2F1, NR3C1, NT5M, NTN4, NTRK3, NUAK1, NUCB1, NUCKS1, NUDT13, NUF2, NUP210, NUP35, NUP43, OGA, OGFOD3, OIP5, OLFML2A, OPRM1, OR1Q1, OR52K1, OR7A17, OR8S1, OSBPL1A, OSGIN1, OSR2, OTUD7B, OTULINL, OVOL2, OXT, P2RY10, PAFAH1B1, PAGE4, PAICS, PAK1, PALMD, PARP1, PBX1, PC, PCBP1, PCCB, PCDH20, PCMTD2, PCNA, PDCD11, PDCD6IP, PDE3B, PDGFD, PDHX, PDS5B, PDXK, PEA15, PEAR1, PELI1, PER3, PFAS, PGK1, PGM1, PHACTR2, PHB1, PHB2, PHF3, PHKG2, PHLDB2, PHYH, PI15, PIGF, PIK3CA, PIK3CG, PIK3R1, PIM3, PINK1, PIP4K2A, PKP2, PLA2G7, PLAAT4, PLAU, PLCB2, PLCB4, PLEKHA2, PLK1, PLOD1, PLOD2, PLPBP, PLXNB1, PLXND1, PNPLA4, POC5, PODXL, POLD4, POLR3G, PON3, POU2F2, POU5F1, PPAT, PPBP, PPIF, PPP1CA, PPP2CA, PPP3CA, PPP6R2, PRDM2, PRDX1, PRKCSH, PRKG1, PRNP, PROS1, PRPF31, PRPF40A, PRSS23, PRSS36, PSMA3, PSMA6, PSMB1, PSMC3IP, PSMC5, PSMC6, PSMD11, PSMD12, PSMD3, PSMD8, PSMG2, PTCH1, PTCH2, PTPN1, PTPRZ1, PTX3, PUM2, PXDN, RAB23, RAD23A, RAD51C, RAD9B, RAE1, RAF1, RALA, RAMP1, RAP1GAP, RAP2B, RAPGEF1, RAPGEF2, RAPGEF6, RASA3, RASL10A, RAX, RBFOX1, RBFOX2, RBM15, RCC2, RDX, RECQL5, RELL1, RESF1, RET, RGS9, RHOJ, RIMKLB, RNASEH2A, RND2, RNF103, RNF114, RNF14, RNF186, RNF187, RNF38, RNH1, ROBO4, RORA, RORB, RPGRIP1, RPL13, RPL17, RPL19, RPL23A, RPP25L, RPS14, RPS15A, RPS23, RPS24, RPS29, RPS6KA1, RPS6KA6, RRAGD, RRAS2, RRM2, RRM2B, RUBCNL, RUNX2, S100A10, S100A2, S100A8, SAC3D1, SAMSN1, SAP18, SAR1A, SC5D, SCARA3, SCARF1, SCD, SCOC, SCP2, SCPEP1, SDF4, SDHAF4, SEC16A, SEC23A, SEC23B, SEC24D, SELENBP1, SEMA3A, SEMA5A, SEPHS2, SERPINE2, SERPINF1, SF3A3, SFI1, SFXN1, SGSM2, SH3GL1, SH3KBP1, SHB, SHC1, SIN3B, SLC16A5, SLC17A6, SLC17A7, SLC25A27, SLC25A5, SLC2A5, SLC34A1, SLC35A2, SLC38A5, SLC3A2, SLC43A3, SLC4A4, SLC6A1, SLC6A20, SLC6A8, SLC7A11, SLFN11, SLFNL1, SMAD3, SMAD7, SMARCD2, SMARCD3, SMC1A, SMYD2, SNRPB2, SNRPD3, SNRPE, SNRPN, SOD1, SORD, SOX12, SOX17, SPC25, SPEF2, SPOPL, SPP1, SPTA1, SQLE, SRSF3, SSX4, ST3GAL6, STAT3, STAT5B, STEAP2, STOM, STUB1, STX11, SULF1, SUPT16H, SYCP1, SYNE2, SYNM, SYT12, TAAR1, TAX1BP3, TBCD, TBX15, TCL1A, TCN2, TFPI2, TGFB3, TGFBI, TGFBR1, TGFBR2, THBS1, THEMIS, TIA1, TIAL1, TIMM10, TIMM23, TIPARP, TJP2, TKFC, TLNRD1, TM7SF2, TMC5, TMCC1, TMCO1, TMED2, TMEM109, TMEM234, TMEM45A, TMEM45B, TMEM62, TMF1, TNFRSF1B, TNFSF10, TNS3, TOMM20, TOPBP1, TOX3, TP53, TPD52, TPD52L1, TPGS2, TPM1, TPRG1L, TPSB2, TPST1, TRAF4, TRIB1, TRIM28, TRIM45, TRPM8, TSC22D1, TSR1, TTC17, TTC33, TUBB4A, TYMP, TYMS, TYSND1, U2AF1, U2SURP, UBE2G2, UBE2S, UBOX5, UBR2, UCK2, UCP2, UGT1A6, ULBP2, UNC5B, UQCRB, USP14, USP33, USP4, UTP20, VAMP8, VBP1, VEGFA, VPS25, VPS4A, VWA5A, WAS, WBP1L, WDR72, WDR91, WIPF1, WIPI2, WNT6, WSB1, XAB2, XBP1, YIPF5, YWHAB, ZBTB14, ZBTB20, ZC4H2, ZDHHC22, ZDHHC6, ZFAND1, ZFYVE26, ZMYND10, ZNF117, ZNF213, ZNF266, ZNF365, ZNF440, ZNF544, ZNF671, ZNF704, ZNF804A, ZNF85, ZNF91

Column: ADVS-8-2101458-s006.xlsx-S_Table_8_1_TCGA-Unnamed_130
Caption: Supporting Table 8.1  Click here for additional data file
Genes (884): ABCA1, ABCA3, ABCC6, ABCG8, ABHD10, ABHD3, ABHD6, ABLIM1, ABR, ACAA2, ACAT2, ACOX2, ACRBP, ADCY4, ADD3, ADGRF1, ADGRG5, ADH5, ADIPOR2, ADM2, ADORA1, ADORA2A, AEN, AFP, AHNAK2, AHR, AIFM2, AIMP2, AK4, AKAP1, ALAS2, ALCAM, ALDH3A2, ALG1, ALMS1, AMACR, AMD1, ANKFN1, ANKRD27, ANKRD36B, ANKRD46, ANLN, ANP32A, ANP32E, ANTKMT, ANXA1, ANXA4, ANXA6, APCS, APOC4, APOLD1, APOOL, APPL1, AQP1, ARC, ARHGAP18, ARHGAP26, ARHGAP29, ARID5B, ARL2BP, ARL6IP1, ART5, ASNS, ATP11A, ATP11C, ATP12A, ATP1A2, ATP1B3, ATP2B4, ATPAF1, AURKA, AURKB, AVP, AVPR1B, B3GNT5, B4GALT1, BAALC, BACE2, BAG1, BAG2, BANF1, BARHL1, BAZ1A, BBLN, BCL2, BCL2L15, BCR, BDH1, BET1, BIRC5, BMP7, BPNT1, BRD1, BRD3OS, BTG1, BTG3, C1QC, C1orf115, C5, C5orf22, C5orf34, C6orf136, C8G, CA5A, CALCOCO1, CALD1, CALM1, CALM2, CALM3, CALML6, CALU, CAMK2D, CASP7, CAV2, CAVIN1, CBL, CBLN1, CBLN4, CBX2, CBX5, CCND2, CCNE2, CCNF, CCNG1, CCNH, CCNI, CD14, CD151, CD24, CD44, CD59, CD8A, CD9, CDC34, CDC42BPA, CDC42EP3, CDC6, CDC7, CDCA7, CDH11, CDH13, CDH24, CDH6, CDHR3, CDK14, CDK4, CDKN3, CDON, CDS1, CEACAM6, CEL, CENPA, CENPF, CENPN, CFAP184, CFAP54, CHEK2, CHERP, CHIC2, CHRM4, CHRNA4, CHST2, CHTOP, CITED2, CKB, CLDN4, CLEC3B, CLN3, CLN8, CLNS1A, CLOCK, CNMD, CNPPD1, COA8, COL18A1, COL1A1, COL6A2, COQ6, CPNE2, CREB3L2, CRYAB, CSF2RA, CSF3R, CSH1, CSNK1E, CSNK2A1, CSRNP1, CST4, CTSC, CTSL, CTSZ, CUL1, CUL4B, CUX1, CWC15, CXCL12, CXCL3, CXXC5, CYCS, CYP27A1, CYP4F12, CYTH1, DAAM1, DBF4, DBT, DDX60, DECR2, DENND2D, DENND3, DGAT1, DGKZ, DIP2C, DIRAS1, DKK1, DLGAP5, DLL1, DMBT1, DMRTB1, DNA2, DNAJB1, DNAJC1, DNMT1, DOCK9, DPM1, DTYMK, DUSP14, DUSP16, DUSP22, E2F2, EEF1A2, EFNB2, EGFR, EHF, EIF1, EIF2AK3, EIF2S1, EIF3G, EIF3J, EIF4A2, EIF5B, ELMO1, ELOVL2, ELOVL6, EMC2, EMCN, EML2, EMP3, EOMES, EP300, EP400, EPB41L3, EPHA5, EPRS1, EPS15, ERCC2, ERGIC1, ERRFI1, ESF1, ESRRG, ETS2, ETV2, EVI2B, EXOC4, EYA4, F11R, F2RL1, FAM13A, FAM171B, FAM81B, FANCA, FBXO6, FCN3, FEZF2, FGF2, FGF21, FGL2, FHL1, FIGNL1, FKBP9, FLOT1, FLT3, FOS, FOSB, FOSL1, FREY1, FSD1, FST, FTH1, FUT9, FZD7, G6PD, GABRG2, GADD45A, GADD45B, GADD45G, GALC, GALK1, GALNT7, GALT, GART, GAS1, GAS2, GATA2, GBF1, GCA, GFPT2, GINS1, GLCCI1, GLUD1, GLUD2, GM2A, GMFG, GMNN, GNA11, GNAS, GNG10, GNL3, GPC1, GPNMB, GPR65, GRAMD4, GREB1, GRHL3, GRIN2B, GRM1, GSPT1, GSTM1, GSTM2, GTF2A2, GTF2B, GULP1, GUSB, H1-2, H3C1, H4C14, HAUS2, HAUS8, HBB, HCAR2, HCCS, HCFC1R1, HEG1, HESX1, HIVEP1, HLA-E, HMGCL, HNF1B, HNRNPA1, HNRNPDL, HOMER2, HOXB1, HOXD10, HPRT1, HRAS, HS3ST3B1, HS6ST2, HSD17B11, HSD17B8, HSPA14, HSPB1, HSPBP1, HSPE1, HTATIP2, HTR2C, HYAL2, HYAL4, ID4, IER3, IER5L, IFIT2, IFITM1, IFNAR2, IFNGR1, IFNGR2, IGBP1, IGF2BP3, IGFBP5, IL1B, IL23A, IL27RA, IL36R, IL6R, IL7R, INCENP, INMT, INSIG2, INTS7, IPO13, IQCE, IQGAP1, IQGAP2, IRAK2, IRF2BP1, IRS1, IRX5, ISG20, ITGA2B, JAM2, JPT1, JUND, KATNB1, KCNAB1, KCNK6, KCNMB2, KCNQ1, KCNS3, KDF1, KDM4A, KDM7A, KIF3A, KIFC1, KLF6, KLHL8, KLRK1, KNSTRN, KPNA2, KRT19, KRT6B, KSR1, L2HGDH, LAMP2, LAPTM5, LCMT1, LDB3, LEF1, LGALS1, LGALS12, LGALS8, LGMN, LGR4, LHFPL2, LIMK2, LIMS1, LMAN2L, LOXL2, LPL, LRG1, LRP1, LRR1, LRRN3, LRSAM1, LSM2, LSM3, LST1, LY75, LY96, LYAR, LYRM1, MADD, MAGEA3, MAGED1, MANF, MAP2K3, MAP2K4, MAP6, MAPDA, MAPK3, MAPK8IP1, MAPK8IP2, MAPKAPK3, MAPRE1, MAPRE2, MAPRE3, MAPT, MAST4, MBNL1, MCOLN3, MCTP1, MDM4, ME2, MED13L, MED20, MEIS1, MEST, MGST3, MIA, MID1, MKI67, MKLN1, MMP13, MMP3, MMP8, MPDU1, MRPL28, MRPS18B, MSI2, MTFR2, MUC4, MVP, MYCBP2, MYH11, MYH2, MYO10, MYO19, MYO1D, MYO9A, MYOF, NAE1, NAIP, NANOS1, NASP, NAV1, NBN, NCAM1, NCAPG, NDC80, NDRG1, NDRG2, NDUFB10, NDUFS1, NEBL, NEK4, NELL2, NFE2L2, NFIB, NFIL3, NHP2, NHSL3, NIBAN1, NIPBL, NIPSNAP2, NIT2, NLRX1, NOC3L, NOLC1, NPPA, NPPC, NR1I3, NRBP1, NRIP1, NRP2, NTN1, NTNG1, NUCKS1, NUCLEOLIN, NUP107, NUP188, ODC1, OGDHL, OGT, OLFML2B, OR13A1, OR2B2, OR5L2, ORC6, ORMDL3, OTC, OTULIN, OXTR, P2RY4, P4HA1, PANK1, PAQR7, PARD6G, PBLD, PBX3, PCCA, PCK1, PCNA, PCYT1B, PDE1B, PDE4DIP, PDK2, PDLIM5, PDLIM7, PDPR, PDZK1, PEA15, PEX11A, PGF, PGK1, PGM2L1, PHF14, PHGDH, PHKB, PHKG2, PHLDA2, PHLDA3, PHYH, PI4K2B, PIDD1, PIERCE1, PIK3R1, PIK3R2, PIM1, PIP5K1A, PKD2, PKDCC, PKP2, PLA2G15, PLAC8, PLAT, PLAU, PLCB3, PLCXD1, PLEKHB1, PLEKHS1, PLK2, PLPP1, PLPP3, PLPPR1, PLSCR1, PLXND1, PNN, PNP, POLD4, POLE2, POLG2, POLI, POLR3K, POT1, PPFIA1, PPIC, PPP2CB, PPP2R2A, PQBP1, PRC1, PRCP, PRDX6, PRELP, PRF1, PRKCB, PRKCG, PRKG2, PRL, PRNP, PRPF39, PRR7, PRUNE1, PRX, PSMA1, PSMA7, PSMB1, PSMB2, PSMB7, PSMD1, PSMD12, PSMD13, PSMD3, PSMD4, PSME3, PTCD3, PTGIR, PTGR1, PTGS2, PTK7, PTPN11, PTPN2, PTPN22, PTX3, PUF60, PXDC1, RAB3C, RAD18, RARA, RASSF2, RBBP4, RBM39, RBMX2, RCC1, RDH11, RELA, REPS2, RFLNB, RFXANK, RHOB, RHOBTB3, RIPOR2, RMC1, RND1, RNF128, ROR2, RPA3, RPIA, RPL27A, RPLP1, RPS13, RPS15, RPS16, RPS17, RPS6KA2, RPS6KA5, RRM2, RRN3, RSL1D1, RTL8C, RUNDC3B, S100A10, SAR1A, SAR1B, SCAI, SCARB2, SCD, SCNN1D, SELENOW, SEMA7A, SERPINB5, SEZ6L2, SFPQ, SH2D1A, SH3BP4, SH3GL2, SH3GLB1, SH3PXD2A, SH3PXD2B, SHC2, SHCBP1, SIAH2, SIDT1, SIK3, SINHCAF, SKI, SLA, SLAIN2, SLAMF8, SLBP, SLC10A3, SLC12A8, SLC16A2, SLC1A5, SLC22A5, SLC25A35, SLC30A6, SLC38A1, SLC50A1, SLC52A2, SLC66A1, SLC6A15, SLC7A5, SLC9A9, SLCO3A1, SLCO4A1, SMAD3, SMC2, SMC3, SMC5, SMIM12, SMIM5, SMOC1, SNRNP200, SNRNP70, SNRPB, SNRPF, SNX14, SOBP, SOCS7, SORBS1, SORCS1, SORL1, SPAG11A, SPARC, SPARCL1, SPEF1, SPHK1, SPIDR, SPMIP6, SPP1, SPP2, SPRED1, SPRY2, SPTAN1, SRCAP, SRGAP1, SRGN, SRSF2, SSPN, ST3GAL2, ST3GAL4, ST3GAL5, STC2, STEAP3, STK3, STK4, STRADA, SUPV3L1, SYBU, SYTL5, TACC2, TADA2B, TAF15, TAF1C, TANK, TBC1D4, TBP, TBX2, TCEAL4, TCEAL9, TCERG1, TCF19, TCF4, TDRP, TEP1, TERF2IP, TESK2, TFAP2B, TFEC, TFRC, TGFA, TGFB2, TGFBR1, THBS3, THOC2, TIA1, TIMELESS, TIMM17B, TIMM44, TLR2, TLR6, TM6SF1, TMEM131L, TMEM186, TMEM248, TMSB10, TNFRSF10B, TNFRSF12A, TNFRSF4, TNS4, TOGARAM1, TOMM70, TOP1, TOX2, TP53, TP53INP1, TRAF5, TRIB1, TRIB3, TRIM21, TRIM28, TRIM45, TRIP6, TRPC5, TSPAN1, TSPAN7, TTF2, TTN, TUBGCP3, TXNIP, TXNL1, TYW5, UBB, UBE2E2, UGCG, UGGT2, UPK1B, UPK3A, URI1, UROD, USP13, USP18, USP35, USP9X, VAMP4, VARS1, VAV1, VAV3, VPS33B, VPS37B, WDR5, WFDC5, WIPI2, WNT10B, WWTR1, XPOT, YAP1, YARS1, YES1, YPEL3, YPEL5, YY1, ZBTB20, ZBTB35, ZBTB46, ZBTB6, ZC3H7B, ZMYND10, ZNF184, ZNF563, ZNF707, ZNF787, ZNF84, ZNF846, ZNF862, ZNHIT6, ZYG11B

Column: ADVS-8-2101458-s006.xlsx-S_Table_8_1_TCGA-Unnamed_131
Caption: Supporting Table 8.1  Click here for additional data file
Genes (878): AATF, ABCC1, ACAD9, ACADM, ACO2, ACP1, ACSL3, ACSM3, ACTN1, ACTN2, ACYP1, ADAM10, ADCY7, ADD2, ADH1B, ADSS1, AGPAT5, AK1, AK5, AKR7A2, AKT2, ALDH6A1, ALX1, AMFR, AMOTL2, ANAPC2, ANGEL2, ANGPTL7, ANXA1, ANXA3, ANXA8L1, AP1S2, APC2, AQP6, AQP8, ARF3, ARHGEF6, ARID5A, ARMC6, ASF1B, ASPM, ASRGL1, ATF3, ATF4, ATP1A1, ATP1A2, ATP5F1C, ATP5MC2, ATP6V0B, ATP6V0D2, AVPR1A, AZGP1, B4GALT6, B9D1, BAIAP3, BCHE, BCL2, BEX4, BHMT, BIRC5, BLM, BLOC1S1, BMP1, BOP1, BTC, BTLA, BTN3A3, BUB3, BZW1, C14orf39, C1orf115, C1orf87, C2CD3, CA2, CACFD1, CACNB1, CALCR, CALM3, CALU, CAMK4, CANT1, CAPG, CASK, CASP2, CASP8, CAT, CBS, CCDC85B, CCNA2, CCNE2, CCNF, CCNT1, CCS, CCT2, CD180, CD1A, CD36, CD52, CD55, CD58, CD70, CD8B, CDC42EP4, CDC7, CDCA4, CDCP1, CEBPD, CENPA, CENPE, CENPL, CENPQ, CEP104, CEP15, CERK, CETN2, CETN3, CFAP410, CGAS, CH25H, CHST8, CILP, CKAP2, CKS2, CLCN5, CLIC6, CLIP4, CLTC, CNBD2, CNMD, CNNM3, CNOT6, CNOT8, CNTNAP2, CNTNAP4, COL14A1, COL28A1, COL4A1, COL8A2, COLEC12, COX6A1, COX6B1, COX7B, COX8A, CPA4, CPE, CPM, CPNE8, CPSF6, CPTP, CPZ, CR1, CRABP1, CRELD1, CRIP1, CRK, CRTC3, CRYAB, CSF2, CSNK1E, CSTF2, CTBS, CTHRC1, CTNNA1, CTNNAL1, CTSB, CTSC, CTSV, CTTN, CX3CL1, CXCR3, CXCR6, CXXC4, CYB561A3, CYB5R2, CYBB, CYC1, CYCS, DBI, DCAF6, DCAF7, DCTN4, DDHD1, DDX43, DDX60, DEAF1, DESI1, DHFR, DHRS3, DIAPH2, DLX2, DNA2, DNAJA2, DNAJC19, DNM1, DNM1L, DUSP1, DUSP16, DUSP4, DYNLT3, E2F5, ECI1, EEF1AKMT1, EFNB3, EGR1, EHF, EIF4E1B, ELAC1, ELANE, EMC1, EML1, EMP1, ENGASE, ENO1, ENTPD1, EOMES, EPAS1, EPB41, EPB41L2, EPHA7, EPS8, ERBB3, ERI3, ETS2, ETV1, EXO1, EXOC4, EXTL3, FABP5, FAHD1, FAM221A, FAM234A, FARS2, FBLN5, FBXO4, FCGR1A, FCGR2A, FCN1, FCRL4, FERMT2, FERRY3, FEV, FGF21, FGF22, FGFR1, FGFR3, FGFR4, FHL1, FKBP7, FLYWCH1, FOLH1, FOXL1, FRMPD4, FRS3, FSCN1, FTH1, FUCA1, FUT7, FZD5, FZD7, G6PC3, GABRG3, GAL, GAPDH, GDAP1, GGA1, GHR, GINS1, GINS4, GLIPR1, GLIPR1L2, GLMP, GLRB, GLRX2, GMFB, GNA12, GNA14, GNA15, GNAI1, GNAO1, GNB1, GNG2, GPA33, GPAM, GPATCH2, GPR160, GPS1, GRB7, GRP, GSAP, GSKIP, GSN, GSPT1, GSTM3, GTF2H2, GUCY2D, GUK1, H2AC7, H2AX, H2AZ1, H2BC21, H3C4, HBA2, HCFC1R1, HEATR5A, HEBP1, HELZ2, HERC6, HES3, HINFP, HK1, HLA-B, HLA-E, HMGA1, HMGB3, HMGN1, HNRNPA3, HNRNPDL, HNRNPUL1, HR, HRK, HSD17B14, HSD17B4, HSPA8, HTATIP2, HYCC1, ICAM1, IFI27, IFI30, IFITM2, IFITM3, IFNA17, IFNAR1, IFNG, IFT172, IGF1, IGF1R, IGFBP3, IGFBP7, IGFLR1, IGSF8, IKBKG, IL10, IL12A, IL18, IL1A, IL1B, IL1R1, IL1RAP, IL21, ILF3, IMPA1, IMPA2, IMPDH1, INHBA, INHBC, INPP5F, IPO13, IRAK2, IRF1, IRF7, ITGA2, ITIH1, ITK, ITM2A, IVL, JMJD1C, KBTBD2, KBTBD4, KCNA1, KCNK1, KDM3A, KIF1B, KIF2C, KIFAP3, KIFC1, KLF1, KLF2, KLF5, KLHDC7A, KLHL35, KLRG2, KRT17, KRT6C, KRT7, KRTDAP, KSR1, LACC1, LAMA1, LAPTM4A, LARGE1, LAT2, LDLRAD4, LEPR, LEPROT, LEPROTL1, LETM1, LGALS3BP, LGALS7, LGALS9, LIF, LIPA, LMAN1, LOX, LPAR3, LPAR6, LPIN1, LRRC17, LTBP4, LTF, LUC7L, LY6E, LY86, LYN, LYRM1, MACF1, MAL2, MAOA, MAPKBP1, MARCKS, MAZ, MBD4, MCM10, MCM2, MCM7, ME1, ME2, MED6, MEX3B, MFAP1, MFAP3L, MGAT2, MGP, MIA2, MID1, MLLT11, MLXIP, MMP11, MN1, MORF4L2, MPHOSPH6, MPHOSPH8, MPHOSPH9, MPP1, MRAP, MRPL3, MRPL38, MRPL42, MRPS28, MSANTD3, MSRB1, MST1, MT1H, MTCH2, MTDH, MUC5AC, MXD1, MXRA5, MYBBP1A, MYBL1, MYBL2, MYL6, MYLK, MYO15B, MYO5A, MZT1, NAMPT, NDRG1, NDUFAB1, NDUFS8, NDUFV1, NDUFV2, NECTIN4, NEDD9, NEIL3, NEMP1, NFE2L3, NFIX, NGEF, NID1, NIFK, NIPA1, NKTR, NKX2-5, NNMT, NOD1, NOL8, NOP2, NOP56, NPAS2, NPEPPS, NPPC, NR1H3, NR2C2, NRBF2, NRF1, NRP1, NSDHL, NTHL1, NUAK1, NUAK2, NUDCD2, NUDT1, NUDT21, NUDT4, NUF2, NUMA1, NUP153, NUP155, NUP160, NUP37, NXPH1, OBI1, OCA2, OLIG2, OMP, OPRL1, OR2Y1, OR5K1, OR9A2, ORAI1, ORAI2, ORC1, OTUD7B, P2RY1, PAIP2, PALLD, PAM, PANK3, PAPSS2, PARM1, PARP1, PARVA, PCDH11Y, PCDH9, PCDHB11, PCDHGA9, PCK2, PCLAF, PCM1, PCNA, PDE1A, PDGFRA, PDIA5, PDPK1, PDZK1IP1, PDZRN3, PEA15, PECAM1, PEG10, PEPD, PER2, PGCKA1, PGF, PHC2, PHIP, PIK3C3, PIK3R2, PIK3R3, PIM1, PIP5K1C, PKN2, PLA2G4A, PLA2G6, PLBD1, PLD1, PLD3, PLPP3, PLSCR3, PM20D2, PNPLA2, POGK, POLE2, POLG, POLG2, POLR2E, POLR3G, POPDC1, POR, POU2F2, POU4F1, PPP1R13L, PPP1R14B, PPP1R3D, PPP2CA, PPP2R1A, PPP2R5C, PPT2, PRKAB2, PRKCH, PRMT1, PRNP, PROC, PRR11, PRRG2, PRTN3, PSMA2, PSMB1, PSMB2, PSMB3, PSMD13, PSMD2, PSMD4, PSMD5, PSME1, PSME3IP1, PTGDS, PTGER3, PTGER4, PTHLH, PTN, PTPN12, PTPN4, PTPN6, PTPRA, PTTG1, PXDN, PYGM, RAB12, RAB15, RAB18, RAB43, RAB5A, RACGAP1, RAMP1, RAP2A, RBBP4, RBM10, RBM20, RBM3, RBM34, RBM38, RBMS1, RCHY1, RCVRN, RDH13, REC8, REEP3, RERG, RERGL, RFTN1, RGL1, RHOA, RHOB, RHOH, RIPK1, RIPK2, RNF114, RNF139, RNF144B, RNF145, RNF19A, RNF215, RPS15A, RPS17, RPS6KA3, RPS6KA6, RRAS, RRM2B, RRP15, RSKR, RSL1D1, RSU1, RTN4, RWDD3, RXRA, S100A8, S100P, SAMHD1, SCARB2, SCGB2A1, SDC3, SDF2L1, SEC11C, SEC62, SEL1L, SEPHS1, SERPINF1, SEZ6L2, SFPQ, SFTPA1, SGK1, SGO1, SGPL1, SHC1, SIRPA, SIRT1, SLC14A1, SLC16A1, SLC16A3, SLC1A4, SLC25A19, SLC25A39, SLC26A2, SLC27A5, SLC2A3, SLC33A1, SLC35A3, SLC35D3, SLC38A3, SLC39A3, SLC39A8, SLC3A2, SLC44A2, SLC4A7, SLC50A1, SLC5A2, SLTM, SLU7, SMAD6, SMARCA5, SMC3, SMC5, SMCHD1, SMOC1, SMOX, SMURF2, SNAI1, SNAI2, SNAP23, SNRPA1, SNRPB2, SNRPC, SNRPG, SNX18, SNX5, SOCS2, SOD2, SOHLH2, SOX17, SOX9, SPAG4, SPAG5, SPAM1, SPARC, SPARCL1, SPHK1, SPP1, SRM, SRSF5, SSB, SSBP4, STAP1, STAT1, STAT3, STAT5B, STAT6, STK17A, STMN3, STOML1, STON1, STON2, SULT1C2, SULT1E1, SUOX, SURF4, SUV39H1, SWAP70, SYK, SYNE4, SYNGR1, SYNGR4, TAAR8, TACC1, TACC2, TACC3, TACSTD2, TAF15, TAF1B, TANGO2, TASP1, TCAP, TCEAL2, TCEAL8, TCF7L2, TCTA, TENT5A, TFAM, TFDP1, THOC2, THUMPD3, TIMELESS, TIMP2, TMED7, TMEM109, TMEM140, TMEM167A, TMEM178A, TMEM200A, TMEM200C, TMEM245, TMEM248, TMEM255A, TMEM45A, TMEM50A, TMPRSS2, TMSB4X, TMT1A, TNFRSF10A, TNFRSF1B, TOP2A, TP63, TPM3, TPX2, TRAPPC1, TRIM15, TRIP10, TRMT1L, TSC22D3, TSPAN18, TSPAN7, TSPAN9, TSPYL1, TTC17, TTLL11, TTLL6, TTLL7, TTPAL, TUBA4A, TUBA8, UBA52, UBE2H, UBE2QL1, UBE2S, UCHL5, UCP2, UGT2B17, ULBP2, UNC13A, UNC5CL, UPF3B, UQCRFS1, USE1, USP16, USP18, USP46, USPL1, UTP18, VCAM1, VDR, VNN1, VPS13A, VPS26C, VPS35, VPS37B, VSNL1, VWF, WASHC5, WDR62, WDR70, WDR86, WFDC3, WFS1, WLS, WNT7A, XBP1, XPO1, XPO4, XRCC6, XYLT1, YAE1, YPEL2, YTHDC2, YTHDF2, ZBTB4, ZC2HC1A, ZFP36L2, ZFR2, ZNF217, ZNF302, ZNF354B, ZNF521, ZNF593, ZNF606, ZNF646, ZNF667, ZNF672, ZNF688, ZNF784

Column: ADVS-8-2101458-s006.xlsx-S_Table_8_1_TCGA-Unnamed_132
Caption: Supporting Table 8.1  Click here for additional data file
Genes (875): ABCB9, ABCD3, ABCD4, ACER3, ACP2, ACSL1, ACSS2, ACTL6A, ACTR2, ADA, ADAP1, ADCYAP1, ADGRA2, AFF1, AGR2, AGXT, AIMP2, AKAP12, AKAP5, AKR1A1, AKT1, ALS2CL, ANAPC1, ANGPT1, ANGPTL1, ANKRD13A, ANKRD2, ANXA3, ANXA9, AP1M1, APBB2, APEX1, APLP1, APLP2, ARF4, ARHGAP18, ARHGAP5, ARL14, ARMC1, ARNT, ASCL1, ASPH, ATF3, ATF4, ATF5, ATM, ATP1B3, ATP2B2, ATP5F1B, ATP5MC3, ATP5PO, ATP8A1, ATP8B3, ATPAF1, AVPR1B, AXL, BAD, BBS4, BCL2A1, BECN1, BEST1, BEX4, BID, BLTP3A, BMAL2, BMP4, BTBD3, BUD23, C11orf58, C1orf216, C4BPA, C5orf22, CA6, CADPS2, CALB1, CAMK2N1, CAMK4, CANT1, CAP2, CASK, CASP9, CAST, CBX3, CBX5, CBX8, CCDC38, CCDC85B, CCDC93, CCL2, CCL4, CCNA1, CCND2, CCNT2, CCR5, CD14, CD1E, CD22, CD27, CD302, CD47, CD79B, CDC42EP2, CDC50A, CDCA7, CDH3, CDK2AP2, CDKAL1, CDR2L, CDS1, CEACAM1, CEACAM8, CELF2, CELSR2, CENPA, CENPF, CENPI, CEP55, CEP76, CERK, CFD, CFP, CHIC2, CHN2, CHST15, CIC, CISH, CKS1B, CLCN4, CLDN3, CLEC1A, CLEC3B, CLIP3, CMPK1, CNP, CNTNAP2, COBLL1, COG5, COL20A1, COL5A2, COL6A3, COL7A1, COPS5, COPS8, COPZ2, COX5A, CPSF7, CPT1B, CRHR1, CRIP1, CRISP3, CRLS1, CRY1, CSK, CSNK1A1, CSNK2A1, CST3, CST6, CTPS1, CTSB, CTSH, CX3CL1, CXCL1, CXCL2, CYBB, CYP2S1, CYP4F3, CYSLTR1, CYTH3, DACH1, DDIAS, DDIT4, DDR1, DDX17, DEFB103A, DEGS1, DENND2C, DESI2, DGKI, DHCR24, DHRS7, DHX15, DIPK1A, DIS3L, DIXDC1, DLX2, DMAP1, DNAJB11, DNAJC10, DNALI1, DNER, DNM1L, DNMT1, DOK1, DOK2, DSCAM, DTX3, DTYMK, DUSP1, DUSP2, DUSP4, EDN1, EDN3, EGR2, EHBP1L1, EIF2S3, ELOVL1, EMC10, ENAH, ENG, EPB41, EPB41L1, EPHA3, EPS15, EPYC, ERBB4, ESPL1, ETV6, EVI2A, EXOSC5, EXT2, F12, FABP5, FADS1, FAM110C, FAM216A, FAM217A, FAM3C, FAM81A, FANCL, FBP2, FBXO2, FBXO28, FDPS, FDXR, FEM1C, FFAR2, FGD4, FGF1, FGF13, FGF23, FHL2, FICD, FIGNL1, FKBP6, FKBP7, FLRT3, FNBP4, FUT8, FUT9, FYB1, GABRR1, GAL, GALNT8, GATA2, GATA3, GATAD2A, GCFC2, GDI1, GDNF, GIPR, GLG1, GLI2, GMFB, GNA15, GNAO1, GNAQ, GNB2, GNG11, GNG8, GOSR1, GOSR2, GOT1, GOT2, GPRIN1, GRHL3, GRHPR, GRINA, GRPR, GSK3B, GSTA3, GSTZ1, GTSE1, GUCY1A1, GUSB, H2AZ1, H2BC13, H3C3, H4C2, H4C3, HAS2, HBA2, HDAC1, HDC, HEXIM2, HLA-DMA, HM13, HMGA1, HMOX1, HOXA5, HPGDS, HPS4, HRAS, HSD17B7, HSF5, HSP90AA1, HSPA1A, HSPB1, HSPB8, HYPK, ICE2, ICOS, IFI35, IFI44, IFITM1, IFITM10, IFNAR1, IFT81, IGFBP2, IGFBP7, IGIP, IK, IKBKE, IKBKG, IL10RA, IL10RB, IL18, IL18RAP, IL1A, IL20RB, ILF2, IMPDH2, INPPL1, INSIG2, IQGAP3, IRF2BP2, IRS1, ISG20, ITGA2, ITGA7, ITGAX, ITGB3, ITGB7, ITIH2, JAG1, JCHAIN, JPT1, KAT5, KCND2, KCNK18, KCNK5, KCNMA1, KEAP1, KIF14, KIF20A, KIF2A, KIF4B, KIFC1, KLF13, KLF6, KLHL9, KMT2A, KNTC1, KRT19, KRT8, KTN1, LAMA4, LAMC1, LAMP3, LAPTM5, LDHB, LDLR, LGALS4, LGR6, LHX9, LIAS, LIG1, LMO7, LPAR1, LPCAT4, LPGAT1, LPXN, LRP1, LRP10, LRRC47, LRRC58, LTA, LTB, LXN, LY75, LYAR, LYSET, LYVE1, LYZL6, MACIR, MAD2L1, MAF, MAFF, MAGOH, MAL, MAP2K1, MAPKAPK3, MAPRE3, MAST1, MAST4, MBD1, MCAM, MCM7, MDFI, ME2, MEAK7, METTL13, MFAP3, MGARP, MGLL, MGP, MICAL1, MICALL1, MLLT11, MLLT3, MMP14, MMUT, MN1, MOV10, MR1, MRC1, MRPL23, MRPL35, MS4A1, MSH5, MT1A, MT1E, MT1X, MTCL1, MTDH, MTF2, MTMR12, MUC5B, MUTYH, MYC, MYL9, MYLK, MYNN, MYO10, MYOZ3, NAALADL2, NAPA, NAPRT, NARS1, NBPF15, NCAN, NCAPH, NCF2, NDUFA1, NDUFB3, NDUFB6, NDUFC1, NDUFS6, NEBL, NEDD4L, NEGR1, NEMF, NEMP1, NENF, NES, NEURL3, NEUROG1, NEXMIF, NFE2, NFIX, NFKBIZ, NGF, NHLRC3, NID2, NKX2-1, NLRC5, NME1, NOC4L, NOP58, NPDC1, NPL, NPTX1, NPY, NRG4, NTRK2, NUCB2, NUP107, NUP35, NVL, OAF, ODC1, OLR1, OR10J1, OR2A14, OR5H6, ORC2, ORC6, OSBPL10, OSBPL1A, OSGEPL1, OVOL2, OXNAD1, P2RX4, P2RY2, PA2G4, PAFAH1B3, PAK6, PALMD, PAM, PAQR3, PARP10, PBK, PCBP4, PCNA, PCYT2, PDE1C, PDE8B, PDGFRB, PDIA6, PDXK, PEBP1, PECAM1, PEPD, PFKFB4, PFKL, PGAM1, PGF, PGK1, PGM1, PHACTR1, PHF13, PHF5A, PHGDH, PHLDA2, PIGB, PIK3C3, PIK3IP1, PIK3R1, PIR, PISD, PITHD1, PITPNC1, PKM, PKN1, PKNOX1, PLA2G12A, PLA2G15, PLAU, PLCB2, PLCG2, PLD1, PLEC, PLGRKT, PLOD2, PLPBP, PLPP3, PMEL, PML, PMVK, PNN, PNPLA8, PODXL, POGLUT2, POLA1, POLD1, POLE4, POLG, POLR1B, POT1, POU2AF1, PPFIA2, PPIC, PPIF, PPM1B, PPP2R1B, PPP2R5C, PRADC1, PRKAR2B, PRKCB, PRMT2, PROCR, PROS1, PROSER2, PRPS2, PRPSAP2, PRSS16, PSMA3, PSMB10, PSMB2, PSMD12, PSMD3, PSMD5, PSMD7, PSMD9, PSME1, PSME2, PSMF1, PTGS1, PTP4A1, PTPN4, PTX3, PVR, PXDC1, QKI, QPCTL, RAB20, RAB25, RAB4B, RAD21, RANBP2, RARA, RARB, RASGRP3, RBFA, RBM25, RBM47, RBPJ, RCAN1, REG1B, RELB, RELN, RFC3, RFC5, RFTN1, RGS19, RHEB, RHOB, RHOG, RNASET2, RNF128, RNF130, RNF19B, RNFT2, ROS1, RPA2, RPL4, RPLP0, RPS16, RPS18, RPS23, RPS27, RPS27L, RPS5, RRAS, RRM2, RRN3, RRP1B, RUNX1, RUNX1T1, S1PR3, SACK1G, SC5D, SCAMP5, SCML1, SCNN1B, SDC1, SDF4, SEC24A, SEC61G, SEMA5A, SERF2, SERPINA3, SERPINB2, SERPINE2, SETD5, SGSM3, SH3BGR, SH3BP5, SH3RF3, SIK1, SIN3B, SIRAL2, SKP2, SLC11A1, SLC14A2, SLC16A1, SLC25A37, SLC26A3, SLC29A2, SLC2A1, SLC38A2, SLC39A10, SLC39A8, SLC43A1, SLC44A1, SLC51B, SLC6A11, SLC6A14, SLC6A6, SLC6A8, SLC71A1, SLC9A1, SLCO3A1, SLCO4A1, SLU7, SLURP1, SMAD1, SMAD3, SNRK, SNRNP70, SNRPD2, SNRPN, SOBP, SOD2, SORBS1, SORL1, SOS1, SOWAHC, SOX11, SOX6, SPEN, SPINT1, SPOCK1, SPTAN1, SREK1, SRGAP1, SRL, SRR, SRRM2, SRSF11, SRSF3, SSB, SSBP3, SSRP1, ST6GALNAC4, STAG1, STARD3, STAT1, STAT3, STC1, STEAP1, STK11, STK16, STS, STXBP2, SULF1, SULT1A2, SUMO2, SUPT7L, SV2C, SYBU, SYN1, SYN3, SYTL4, TAAR1, TAF1A, TAF1B, TAGLN2, TAL1, TARS1, TBCA, TBCD, TBXA2R, TBXAS1, TCERG1, TCF3, TCF7L2, TCTA, TECR, TENT4B, TERF2IP, TFDP3, TFPI, TGFBI, TGFBR2, TGFBR3, TGFBRAP1, TGM2, TICAM2, TIMM10, TIMM23, TIMP1, TIPE3, TJP1, TJP2, TKT, TLCD3A, TLE1, TLE3, TM4SF1, TM9SF1, TMA16, TMBIM6, TMEM131L, TMEM163, TMEM171, TMEM185A, TMEM192, TMEM259, TMEM35A, TMEM45A, TMEM50B, TMEM51, TMEM65, TMPRSS4, TMT1A, TNFRSF10B, TNFRSF10C, TNFRSF14, TNFRSF17, TNFRSF21, TOX3, TPM1, TPM4, TPST1, TRA2A, TRAM1, TRAM2, TRAT1, TREX1, TRIM32, TRIM59, TRIP11, TRPC4AP, TRPM8, TSC22D1, TSPAN8, TTBK2, TUBA1A, TUBA3C, TUBA8, TUBB3, TYMS, UBA1, UBALD1, UBE2E2, UBE2NL, UBL3, UGT2B4, UHMK1, UNG, UQCRH, USP12, VAMP3, VAPB, VASN, VGLL3, VIM, VNN1, VPS28, VPS9D1, VWA5A, WARS1, WEE1, WNT2B, XBP1, XDH, XRCC1, YEATS4, YME1L1, ZBED11, ZBTB33, ZBTB43, ZC3H7B, ZC4H2, ZDHHC16, ZDHHC2, ZDHHC21, ZFAND6, ZFYVE9, ZMIZ2, ZMYND19, ZMYND8, ZNF174, ZNF217, ZNF254, ZNF367, ZNF467, ZNF552, ZNF646, ZNF662, ZNF671, ZNF711, ZNHIT3, ZSCAN12, ZXDC
